Source: Rummagene, which extracts columns of genes from supplementary tables. Genes are given as human symbols even where the study used another organism, and not in the table's order.

Genes (44): APLP2, ASAH1, ATP1B1, CD9, CDCP1, CDK3, CHDH, FMO5, GLYR1, GOLPH3, HYOU1, IQGAP2, LGALS1, MAP1LC3A, MST1R, NHSL3, NKX3-1, NUCB2, PAFAH1B3, PCOLCE, PDCD4, PILRB, PLAC9, PMAIP1, PTPRF, RARRES2, REPS2, RTL10, SALL2, SERP1, SERPINF1, SFXN2, SHROOM3, SLC33A1, SLC39A8, ST8SIA6, TBC1D24, TMEM123, TMEM87A, TSPAN4, VAMP5, VSTM2A, VWA2, ZG16B
Column: EMMM-11-e10638-s003.xlsx-Fig1D-Unnamed_1
Caption: Source Data for Figure 1  Click here for additional data file

Paper: PMC6895605
